Paper: PMC7705993
Gene lists read by software from the paper's tables and supplementary files (Rummagene). Names were converted to human gene symbols, whatever the organism studied; row order is not kept.

Column: mmr-23-01-11685.nxml--Antigen
Caption: FACS results are shown in Fig. 2D and **Table II**  Comparison of the surface antigens of DAs and ADSCs from three patientsCD90CD44CD105CD31CD34CD45
Genes (5): THY1, PECAM1, CD44, CD34, PTPRC
